Paper: PMC3717796
Gene lists read by software from the paper's tables and supplementary files (Rummagene). Names were converted to human gene symbols, whatever the organism studied; row order is not kept.

Column: oncotarget-03-1320.pdf-10-Table_6_Expression_of_MMTV_CIS_gene_orthologues_in_human_breast_tumors1; oncotarget-03-1320.nxml--Invasive_Ductal
Caption: genes identified in human breast cancer the human orthologues corresponding to the list of 2**7**  CIS gene orthologues in human tumors1FGRPDGFRAFGF3FGF4PHACTR1SDC2RSPO2WNT10BWNT1NOTCH4FGF8
Genes (7): DDN, FGF19, FGR, FOXL1, NCKAP5, PHF19, SFMBT2

Column: oncotarget-03-1320.pdf-12-Unnamed_1; oncotarget-03-1320.nxml--Human_Gene_Symbol
Caption: genes identified in human breast cancer the human orthologues corresponding to the list of 2**7**  CIS gene orthologues in human tumors1FGRPDGFRAFGF3FGF4PHACTR1SDC2RSPO2WNT10BWNT1NOTCH4FGF8
Genes (11): FGF3, FGF4, FGF8, FGR, NOTCH4, PDGFRA, PHACTR1, RSPO2, SDC2, WNT1, WNT10B
